Source: Rummagene, which extracts columns of genes from supplementary tables. Genes are given as human symbols even where the study used another organism, and not in the table's order.

Genes (8): VEGFA, LYPLAL1, ZFP64, CCNJL, GRB14, KLF14, KLHL31, SEC16B
Column: fgene-12-651332.nxml--Gene
Caption: GWASs have displayed sex differences in genetic architecture for many exposures including anthropometric traits (**Table 1**)  Genetic variants with significant sex difference in effect size for four anthropometric traitsZFP64SEC16BLYPLAL1GRB14VEGFAOR2W5-NLRP3CCNJLKLHL31C5-FBXW2KLF14

Paper: PMC8220153
